Source: Rummagene, which extracts columns of genes from supplementary tables. Genes are given as human symbols even where the study used another organism, and not in the table's order.

Genes (375): A1BG, A2M, ACLY, ACSL4, ACTN4, ADGRE2, ADGRG6, AFM, AGT, AHSG, AKAP17A, AKR1A1, ALB, ALDH1A2, ALDH6A1, ALDH7A1, ALDH9A1, ALDOA, ANGPTL4, ANKRD26, ANKRD30A, AP4B1, APOA1, APOA2, APOA4, APOB, APOD, APOE, APOH, APP, ATF7IP, ATL2, ATM, ATP8A1, ATXN7, AUTS2, AZGP1, B2M, B4GALT1, BHLHE41, BRSK2, BTK, BTN1A1, BUB1, C1RL, C3, C4A, C4B, C4BPA, C6orf136, C7, CA6, CALR, CAP1, CARF, CAT, CCDC30, CCDC6, CCDC88A, CCP110, CD14, CD36, CD59, CDC42, CECR2, CEL, CENPE, CENPF, CEP120, CFB, CFI, CHD7, CHI3L1, CHI3L2, CHRDL2, CLEC4F, CLIC1, CLIP1, CLTC, CLU, CNDP2, COPB1, CP, CRABP2, CRNN, CROCC, CRP, CSN1S1, CSN2, CSN3, CST3, CTSS, CUX1, CYB5A, DAG1, DCP1B, DCXR, DDR1, DMXL1, DNHD1, DOCK5, DPP10, DPYSL3, DST, DYNC1H1, EEF1D, EEF2, EFEMP1, EGF, ENO1, ENO2, ETFA, EZR, FABP3, FAM13A, FAM161B, FAM3B, FANCA, FASN, FASTKD5, FDPS, FERRY3, FGA, FGG, FHIT, FKBP1A, FN1, FOLR1, FSTL1, FSTL4, FTH1, GAPDH, GBP5, GC, GDI2, GFOD1, GFUS, GLIPR2, GLOD4, GNG12, GOLGA1, GOLM1, GPRC5B, GPX3, GRIPAP1, GRN, GSN, HAPLN3, HCCS, HEATR9, HEBP1, HESX1, HK3, HP, HRNR, HSD17B8, HSP90AA1, HSP90B1, HSPA5, HSPA8, HSPB1, HUNK, HYOU1, ICA1, ICAM1, IDH1, IFTAP, IGFBP2, IKBKG, IL18RAP, INPPL1, INSC, IPO5, ITIH2, ITIH4, JCHAIN, KEL, KLK6, KLK8, KMO, KNG1, KRT1, KRT10, KRT14, KRT2, KRT31, KRT32, KRT33A, KRT35, KRT5, KRT82, KRT83, KRT85, KRT9, KRTAP3-3, LALBA, LAMP1, LAP3, LARP4, LCN2, LCP1, LDHA, LDHB, LGALS3BP, LGMN, LIPI, LPL, LPO, LRG1, LRRC70, LTF, LY96, LYLDT1, LYPD3, LYZ, MAML2, MAP2K3, MAP3K13, MAP4K4, MARCKS, MARCKSL1, MCF2L2, MDH1, MFGE8, MMP13, MMRN1, MRC1, MSN, MTUS2, MUC1, MUC3A, MUC4, MUC5B, MYH13, NAF1, NCOA3, NECAB2, NHERF1, NHERF2, NIPSNAP1, NMI, NPAT, NPC2, NRP1, NUCB1, NUCB2, NUP160, OGA, OR5K2, ORM1, ORM2, OTUB1, OTX2, P4HB, PAPOLG, PARK7, PARN, PAXBP1, PCDH10, PDIA3, PEBP1, PFDN5, PFN1, PGD, PGK1, PGM1, PHF14, PHIP, PIGR, PIK3IP1, PIP, PIWIL2, PLCB1, PLEC, PLIN2, PLIN3, PODXL, POLK, PPIA, PPIC, PPIP5K2, PPP5C, PRDX1, PRDX2, PRICKLE4, PRR5L, PRSS8, PRUNE2, PSAP, QSOX1, RAB13, RAB18, RAB5C, RAB7A, RAD51AP2, REP15, RGS2, RGS7, RHBDL2, RIC8B, RIMS1, RNASET2, RNH1, ROBO3, RP9, RUFY3, S100A1, S100A11, S100A8, S100A9, SACS, SCPEP1, SDC4, SDF4, SELENBP1, SERPINA1, SERPINA3, SERPINA5, SERPINC1, SERPINF1, SERPING1, SFN, SIL1, SLC1A1, SMG7, SORL1, SOSTDC1, SOX6, SPARCL1, SPP1, ST14, STOM, TAGLN2, TALDO1, TBC1D4, TCF4, TCN1, TF, TGOLN2, THBS1, TIMM10B, TIMP1, TKT, TMEM171, TNC, TNFSF13, TPI1, TRAK1, TSPOAP1, TTR, TXK, UBALD2, UGP2, USP28, USP33, USP5, USP9X, VAT1, VAV2, VTN, WARS1, WFDC2, WNK4, XDH, XIRP2, XPA, YWHAB, YWHAE, YWHAG, YWHAH, YWHAQ, YWHAZ, ZNF287, ZNF329, ZNF714
Column: mmc2.xlsx-Raw_MQ_output-Gene_names
Caption: Supplementary material

Genes (223): A1BG, A2M, ACLY, ACO1, ACTB, ACTN4, AFM, AHSG, AKR1A1, ALB, ALDH7A1, ALDH9A1, ALDOA, AMY1A, APOA1, APOA2, APOA4, APOB, APOD, APOE, APOH, APP, AZGP1, B2M, B4GALT1, BTN1A1, C3, C4A, C4B, C4BPA, C7, CA6, CALR, CAT, CD14, CD36, CD59, CDC42, CEL, CENPF, CFB, CFI, CFL1, CHI3L1, CHI3L2, CHRDL2, CLIC1, CLU, CNDP2, CP, CRABP2, CROCC, CSN1S1, CSN2, CSN3, CST3, CTSS, DCXR, DDR1, DPYSL2, DPYSL3, DYNC1H1, EEF1A2, EEF1D, EEF2, EFEMP1, ENO1, ENO2, EZR, FABP3, FAM3B, FASN, FASTKD5, FDPS, FGA, FGG, FN1, FSTL1, FTH1, GAPDH, GC, GDI2, GFUS, GGT1, GLIPR2, GLOD4, GOLM1, GPRC5B, GRN, GSN, HAPLN3, HP, HSP90AA1, HSP90AB1, HSP90B1, HSPA5, HSPA6, HSPA8, HSPB1, HYOU1, IDH1, IGFBP2, IGL, IGLL5, INPPL1, ITIH2, ITIH4, JCHAIN, KDM5B, KLK6, KNG1, KRT33A, KRTAP3-3, KRTAP9-2, LALBA, LAMP1, LAP3, LCP1, LDHA, LDHB, LGALS3BP, LGMN, LPL, LPO, LRG1, LTF, LYPD3, LYZ, MARCKS, MARCKSL1, MDH1, MFGE8, MRC1, MSN, MUC1, MUC4, MUC5B, MYH13, NAMPT, NCOA3, NHERF1, NME1, NPC2, NUCB1, NUCB2, ORM1, ORM2, P4HB, PARK7, PDIA3, PEBP1, PFN1, PGAM1, PGD, PGK1, PGM1, PIGR, PIK3IP1, PIP, PKM, PLEC, PLIN2, PLIN3, PODXL, PPIA, PPIP5K2, PRDX1, PRDX2, PSAP, QSOX1, RAB11B, RAB13, RAB18, RAB5C, RAB7A, RAC2, RHOC, RIC8B, RIMS1, RNASET2, RNH1, RUFY3, S100A11, S100A9, SCN3A, SCPEP1, SDF4, SELENBP1, SERPINA1, SERPINA3, SERPINA5, SERPINC1, SERPINF1, SERPING1, SFN, SIK3, SIL1, SOSTDC1, SPARCL1, SPP1, ST14, STOM, TALDO1, TCN1, TF, TGOLN2, THBS1, TKT, TMEM171, TNC, TPI1, UBC, UGP2, USP9X, VTN, WARS1, XDH, XPA, YWHAB, YWHAE, YWHAG, YWHAH, YWHAZ
Column: mmc2.xlsx-Filtered_and_annotated-Gene_names
Caption: Supplementary material

Paper: PMC4781965
